Paper: PMC4414051
Gene lists read by software from the paper's tables and supplementary files (Rummagene). Names were converted to human gene symbols, whatever the organism studied; row order is not kept.

Column: v1.xml-1-HDACs
Genes (11): HDAC7, HDAC4, HDAC9, HDAC10, HDAC11, HDAC5, HDAC2, HDAC1, HDAC8, HDAC3, HDAC6
